Paper: PMC7883443
Gene lists read by software from the paper's tables and supplementary files (Rummagene). Names were converted to human gene symbols, whatever the organism studied; row order is not kept.

Column: 12575_2021_Article_144.nxml--Target
Caption: exclude possible by-products during the amplification process. The primer sequences are shown in Table **1**  Primer sequences and annealing temperatures (X) used for mRNA analysis18SACE1ADRA1BADRA1DADRB2ATIP1ATRAPEDNRAEDNRB
Genes (7): ADRB2, EDNRA, ADRA1B, ACE, AGTRAP, ADRA1D, EDNRB
